Gene lists read by software from the paper's tables and supplementary files (Rummagene). Names were converted to human gene symbols, whatever the organism studied; row order is not kept.

Genes (6): EIF5B NF2 SP1 SP2 SP3 SP4
Column: nanomaterials-07-00227.nxml--Sample_Name
Caption: **Table 2**  Korsmeyer–Peppas equation fitting parametersSP1SP2SP3SP4NF2NF3IF2IF3

Paper: PMC5575709
